Source: Rummagene, which extracts columns of genes from supplementary tables. Genes are given as human symbols even where the study used another organism, and not in the table's order.

Genes (48): SLC4A1, AHSP, CA1, CA2, XPO7, RHAG, TENT5C, UBB, GYPA, FECH, EIF5, ARHGEF12, HMBS, SPTA1, BLVRB, ALAS2, TMCC2, STOM, JAZF1, HBZ, CR1L, SPTB, PRDX2, SOX6, BNIP3L, OSBP2, TSPAN5, GYPB, HBD, TRAK2, BPGM, SLC25A37, SLC2A1, TRIM58, TFRC, ANK1, SLC22A23, HBB, SNCA, SLC25A21, MKRN1, CPEB4, HBA2, NRXN3, HBM, EPB41, HEMGN, HBA1
Column: 41591_2025_3623_MOESM3_ESM.xlsx-Supplementary_Table3-Supplementary_Table_3_List_of_top_50_expressed_genes_cluster_by_cluster

Genes (49): HNRNPA3, RPLP2, HNRNPK, MAZ, PTTG1, TUBA1B, ANP32E, MZT2B, EEF1A1, TMEM123, HMGB2, PCBP1, CKS2, RPS17, SLC25A5, PCBP2, LSM7, ARL6IP1, LDHA, HNRNPA0, HMGB1, CCT5, PRDX1, RPL23, TYMS, CDK1, ACTG1, PTMA, MOB1A, MYC, CBX3, PGK1, SYNCRIP, TUBA1C, NUCLEOLIN, SNRPF, RBM8A, RPLP0, HNRNPA1, ATP5PF, DUT, RAD21, S100A9, STMN1, PCNA, RPS10, TUBB4B, RPL27A, EIF4G2
Column: 41591_2025_3623_MOESM3_ESM.xlsx-Supplementary_Table3-Unnamed_3

Genes (48): ASAP1, MXD1, EPSTI1, OGFRL1, PRDX5, HLA-E, MICU1, S100A9, ALOX5AP, IRF1, MAPK14, NOP10, GNG5, FTH1, ATP6V0B, FNDC3B, MYH9, B2M, EMB, CPNE3, LAMP2, SLBP, MYL12B, CKLF, S100A6, STK4, ACTB, STAT1, PADI4, NAMPT, RAF1, S100A12, SMAP2, PCNA, SRGN, UBB, NCF1, MSN, CXCR4, S100A8, LRRK2, FAR1, H3-3A, DDX3X, MNDA, GPSM3, TALDO1, S100A11
Column: 41591_2025_3623_MOESM3_ESM.xlsx-Supplementary_Table3-Unnamed_6

Genes (42): ACTB, FCER1G, S100A10, CTSZ, CRIP1, LGALS1, VIM, HLA-DRA, SAMHD1, HDAC9, S100A11, CYBA, HLA-DQA1, BASP1, S100A6, FTH1, RTN1, HLA-DRB5, TMSB4X, CCSER1, HLA-DRB1, CST3, TMSB10, CD52, HLA-DPB1, AHR, S100A4, MYO1E, COTL1, HLA-DPA1, LGALS2, FGL2, ANXA2, IFI30, SLC8A1, HLA-DMA, CD74, TXNIP, CLEC10A, HIP1, HLA-DQB1, ARPC1B
Column: 41591_2025_3623_MOESM3_ESM.xlsx-Supplementary_Table3-Unnamed_9

Genes (47): IRF8, JCHAIN, CCDC50, SLC15A4, ALOX5AP, CLEC4C, SLC35F3, CARD11, PLEK, LILRA4, APP, SPIB, CUX2, MPEG1, ZFAT, P2RY14, TCF4, PLXNA4, HERPUD1, UGCG, RABGAP1L, SCT, FCHSD2, SETBP1, ERN1, PTPRS, CACNB4, PLD4, ITM2C, SEL1L3, PLAC8, SAMD12, GZMB, LHFPL2, IRF7, MCOLN2, IL3RA, ZDHHC17, ZDHHC14, RHEX, COBLL1, EPHB1, SULF2, MYO1E, RUNX2, FHIP1A, COL24A1
Column: 41591_2025_3623_MOESM3_ESM.xlsx-Supplementary_Table3-Unnamed_12

Genes (49): CFD, TYMP, LYST, FNDC3B, S100A8, PLXDC2, IL17RA, TNFSF13B, ITGB2, AOAH, S100A9, LYZ, HCST, FCN1, ANXA2, GABARAP, GRN, PSAP, SRGN, RBM47, LGALS1, KCTD12, VCAN, LRMDA, APLP2, RETN, TYROBP, S100A10, S100A4, CLEC12A, TSPO, S100A11, CSTA, CYBB, CTSD, FLNA, CEBPD, RNASE2, TMTC2, IFI30, IRAK3, CD36, FOS, FRY, FTL, MS4A6A, MNDA, S100A6, CTSS
Column: 41591_2025_3623_MOESM3_ESM.xlsx-Supplementary_Table3-Unnamed_15

Genes (49): NAALADL2, RNF220, STOX2, DIAPH2, SNTB1, MS4A3, RNASE2, TM7SF3, RFX8, MPO, DGKG, AZU1, SERPINB1, SLC39A11, SRGN, PCBP3, SLC22A15, LRMDA, RNF24, PRTN3, KCNQ5, ZBTB16, CALN1, LYST, ATP8B4, ZNF804A, CALR, MGST1, AFF2, CAT, ELANE, OSBPL1A, DOCK5, IRAK3, FRY, PRAM1, ZNF438, ERLIN1, TENT5A, FNDC3B, CSF3R, B4GALT5, CST7, CLEC11A, PRSS57, KIT, MSRB3, NKAIN2, CTSG
Column: 41591_2025_3623_MOESM3_ESM.xlsx-Supplementary_Table3-Unnamed_18

Genes (44): MED12L, NFIA, AHSP, STON2, PTH2R, RYR3, CPA3, EEF1B2, GP1BB, TAFA2, NRGN, LTBP1, PRKAR2B, TMEM14C, ST8SIA6, SLC40A1, ZNF521, BLVRB, HPGDS, TPM1, STXBP5, DNAJC6, CLU, CAVIN2, FAM178B, RAB27B, PIP5K1B, PBX1, GATA2, ITGA2B, ANK1, TFRC, FTH1, APOC1, TNIK, ZNF385D, CNRIP1, CDC42BPA, PDZD8, SLC24A3, RPS18, CRACD, ABCC4, MATN1
Column: 41591_2025_3623_MOESM3_ESM.xlsx-Supplementary_Table3-Unnamed_21

Genes (45): RPS5, RPS2, SPINK2, RPS8, RPS18, EEF1B2, RPL18A, MSRB3, RPS12, CHRM3, MEIS1, RPL26, RPS23, TMEM163, INPP4B, RNF220, NKAIN2, CALN1, RPL29, ST8SIA6, MECOM, RPL10A, AVP, HMGA2, RPS4X, RPL5, ATP8B4, RPS3A, NPR3, RPS15A, PROM1, ANGPT1, RPL11, RPS6, RPL7A, ZNF521, SMIM24, RPL3, RPS3, PRKG1, RBPMS, RPL12, MLLT3, RPL13, RPL32
Column: 41591_2025_3623_MOESM3_ESM.xlsx-Supplementary_Table3-Unnamed_24

Genes (48): HSPE1, FABP5, H1-2, RPS19, IGLL1, RPL19, H4C3, NPM1, MS4A1, RPL14, SPINK2, SOX4, RPSA, RPS7, CD52, CD79A, NUCLEOLIN, RPS2, HMGB1, VPREB1, VPREB3, HSPA8, PTMA, JCHAIN, CD79B, NME2, H3-3A, LAT2, RPS12, BTF3, RPS15A, RPL18, RPL10, RPL10A, PRDX1, RPL23A, IL7R, RPL7A, BAALC, STMN1, MIF, CD81, RAN, RPS27A, LTB, RPS5, PEBP1, RPS27
Column: 41591_2025_3623_MOESM3_ESM.xlsx-Supplementary_Table3-Unnamed_27

Genes (41): PAG1, GALNT2, PAM, MSI2, AUTS2, RAP1GAP2, UHRF1, PRKCE, SSH2, BCL2, APOLD1, CD96, CENPP, NEGR1, SFMBT2, AFF1, AKAP13, LRFN2, BAALC, FLT3, WWOX, TBC1D5, ASPM, PTPRD, VAV3, ITGA4, PLCB1, DIAPH3, UBASH3B, EBF1, GAS7, TOX, ZCCHC7, FBXW7, CLIP2, BANK1, KCNQ5, XYLT1, SDK2, MED13L, MAP7
Column: 41591_2025_3623_MOESM3_ESM.xlsx-Supplementary_Table3-Unnamed_30

Genes (44): MMS22L, TIAM1, DIAPH3, KIF11, POLQ, GPR137C, FAF1, KIF18B, KNL1, ATAD2, CCSER1, KIF15, CAMK1D, NUSAP1, FANCI, ZNF367, MKI67, SYNE2, STAG1, PKP4, BRIP1, PAG1, SMC4, EZH2, NSD2, ASPM, LMNB1, MELK, EBF1, CIT, UHRF1, ANLN, NCAPG2, E2F7, RRM2, CENPP, CEP192, POLA1, APOLD1, BARD1, SFMBT1, SLC8A1, ZNF704, PBX3
Column: 41591_2025_3623_MOESM3_ESM.xlsx-Supplementary_Table3-Unnamed_33

Genes (37): MT-CO1, ZHX2, CMTM7, LRIG1, PDE4D, RUBCNL, TNK2, MME, PNPLA7, MT-CYB, MT-CO3, PCDH9, MLXIP, TOP2B, GAB1, MT-ATP6, MT-ND4L, AFF3, MT-ND2, SNX29, PIK3CD, BCR, MT-ND3, MYLK, PSD3, ARPP21, BACH2, CDK13, SH2D4B, AKAP12, MT-ND4, PITPNM2, GNG7, CHST15, TCF3, FOXO1, MT-CO2
Column: 41591_2025_3623_MOESM3_ESM.xlsx-Supplementary_Table3-Unnamed_36

Genes (22): CDK13, BACH2, PDE4D, PSD3, PHACTR1, FOXO1, ERG, TOP2B, MYLK, SH2D4B, PNPLA7, LEF1, GAB1, SMAD1, UTRN, SSBP2, LRIG1, PCDH9, MME, AKAP12, FHIT, ARPP21
Column: 41591_2025_3623_MOESM3_ESM.xlsx-Supplementary_Table3-Unnamed_39

Genes (2112): SLC25A38, RPL35, RSAD2, TTC3, CALCOCO1, FBXL4, TXNRD1, ATP5MC1, RPL21, TMPO, SUPT3H, RPS3, ROMO1, DDX42, RCOR1, NDUFA2, SPIDR, CSNK2A1, GNAI3, CD47, NR3C1, GCLC, PITHD1, TGS1, SLC6A8, NFKB1, BICRAL, AIG1, ARHGAP11A, VPREB1, HSP90AB1, ATP5F1A, PDCD6IP, TOMM7, ZNF451, ADD2, CPOX, FTL, SNRPE, SCAND1, PA2G4, SMAD2, ILF3, PBX1, VTI1A, RSRP1, TPST2, RPS26, SPN, ETNK1, CALM1, ACLY, KIDINS220, UBASH3B, SEC14L1, NAV1, XK, EEA1, DNA2, ADNP, CPNE1, DEPDC1B, EPB42, SENP6, IFIT1B, PEAK1, SARAF, TCF4, MAD2L1, SAP18, GMPR, SP3, MED25, HNRNPA3, ATF2, PSMB7, BSDC1, USP6NL, SESN3, TAOK1, ABCC5, RPL12, TYMS, TOP1, ARID1B, BIRC6, DAZAP2, MRPL20, RNGTT, NBR1, UBXN1, YWHAQ, FAM222B, HEPACAM2, CASK, VCP, PDCD6, CSTB, ZKSCAN1, ZFYVE21, TAL1, SS18, FBXO7, MAN2A1, XPO1, EPN2, SRP14, ANO10, NAPA, RPS3A, LSM4, SLC25A37, EBF1, ATP6V1G1, UBC, NFATC3, NDEL1, MDH1, TPI1, MAML3, ARHGAP35, MICAL2, LUC7L3, ERMAP, TNFAIP8, MOSPD1, LSM2, EPSTI1, RHD, EID1, METTL9, CBR4, RAB3IP, DNAJC7, CLK4, RPS28, POLE2, SOCS2, SSBP3, HLA-DPB1, ARPC4, TCF3, SUZ12, FBXW7, RRM1, PNPLA6, NUP153, SH3BGRL, GABARAP, RPN2, RPS14, SPMIP2, CDC42, COX6B1, HPS1, HNRNPK, ARRDC2, EIF3K, RMDN3, KLF6, MACO1, RAB8B, CAMKMT, CDK5RAP2, CCNY, MRPS18C, RTF1, RPL11, TRAK2, VPS29, RPL14, TESC, PFDN5, CAPZA2, KRTCAP2, GYPA, CD79B, GMFG, COL18A1, POGZ, AGTR1, DDX3X, ASCC3, SUPT4H1, MARCHF2, PALM2AKAP2, SF1, BTF3, PBX3, NUSAP1, SRSF10, MPRIP, NDUFAB1, NFE2, OAT, THRAP3, FNIP1, RNASEH2B, UBE2E1, GAB1, ATF7IP, MBD2, PAK2, IMMP2L, UBE2F, SRSF7, PIGQ, NPL, CENPE, C6orf89, RBM25, SMCHD1, ANK1, PRR5, H3-3B, CENPO, TBCA, SLC22A23, DDT, FUS, HEMGN, GMPS, NFIX, R3HDM4, SLC6A9, RPS18, MOB1A, KTN1, AP2A1, UBR2, SNX4, RNF19A, COMMD10, NF1, RPL24, SPG11, RHOA, GNA13, IQGAP1, BPGM, DCAF7, TNRC6B, ARB2A, CUL3, VAMP8, STEAP3, MT-ND1, CTNNBL1, DSTYK, CA8, SFMBT2, MTCH1, NAPEPLD, CLCN3, ARHGAP42, RPS16, ACTB, HBD, PUM2, DEK, HNRNPA2B1, IWS1, MZT2A, SF3B2, INTS6, PSMA2, MICOS10, RPS29, CCNI, RPS2, PCNX1, ANKH, S100A9, ANAPC16, TET2, NUP160, MED28, MEF2C, TCF12, ARV1, MIMS2, DNAJC8, SLC25A39, CAT, SERP1, NDUFB2, MYLK, PDE4B, RASA1, PFDN4, TUBB4B, PBK, CAMK1D, SRP9, HIVEP2, INPP5D, NUCB2, HNRNPUL1, MED4, IGLL1, SREK1, ZFPM1, VPS26A, BOD1L1, LRMDA, CPB1, RPL3, TASOR2, CR1, CCDC12, SSH2, AIMP2, CIAO2A, CLIC1, DOCK11, TALDO1, PPP4R3B, G3BP1, SNX22, RFESD, UBE4B, SRSF8, UQCRC2, USP8, SPECC1L, NDUFS1, EIF2S3, SSRP1, DLGAP5, RAN, DCP1A, HMGA1, SLC4A1, NOP10, SUCO, DCUN1D1, PPIP5K2, RPL17, EIF3A, LST1, ISCA1, HSPD1, CCDC18, USP48, ARFGEF1, ATP8B4, OFD1, STK38, ELOVL6, DPF3, SUB1, GFOD2, PSMB1, PFN1, MARK3, SLC12A6, AURKA, PCMTD2, ACHE, SENP7, SDE2, TMA7, UBE2H, NASP, EXOC6, NUMB, EPS15, TRAPPC9, CPT1A, SELENOT, TLE4, DDX5, ABL1, TFRC, SAE1, PSPC1, ETS2, PDS5A, PNPLA8, GABARAPL2, CRB1, IDH2, GTF3C6, TTPAL, AAK1, YTHDC2, VAV3, WDR26, TOP2B, AFF3, MON2, PPP1R12B, STAG1, ATG7, GARRE1, SLC22A16, NDE1, AP1B1, FAR1, LRRN2, SMARCC1, STIM1, YTHDF3, PSMD9, EMC3, PGK1, SPTLC2, ARHGEF12, SSBP2, RPS27A, PTPRF, NCOR1, RPL4, STK17A, RPL38, PDCD10, H2AZ2, HMGB2, NCOA3, TFR2, FAM168A, BRD4, LTB, PET100, ZNF292, HAUS6, RBBP4, INPP4B, ATP5MJ, APBB1IP, FTH1, DPYD, EIF5, CCM2, FUBP1, TASOR, RAB3GAP2, SMG7, LCP1, VPS35, MPP1, TANGO2, HBA2, CEP135, UBE2W, ATF4, ARPC2, FURIN, BACH2, PRKDC, SLC11A2, ATP9B, HTRA2, STK11, AHSP, PEBP1, DENND1A, RTRAF, SKAP2, RPS15, TMCC2, PSMA7, TENT5C, BRD2, MORC3, KRT1, UBAC1, SCAF8, MT-ND4, PRDX1, NRIP1, HLA-DQA1, SERTAD2, FBXW11, GOLGA4, CD36, AGPS, TLCD4, TXNDC16, RAB11A, RAB21, ATP5F1C, ARID4A, ATP6V0C, RPL18, CD38, GATAD2B, HIKESHI, ARF4, SRGN, ADAM10, TSC22D2, WWP2, DCXR, RESF1, COBLL1, TAPT1, TOMM5, ABHD17B, CUL5, DKC1, CCT3, MIGA2, RPRD2, AMMECR1, SOS1, HLA-A, TRA2B, ACAP2, NUP58, RPL28, CYSTM1, C11orf58, WTAP, TPT1, ATF7IP2, KCNQ5, NDUFB3, VCF1, HLA-C, PHKB, NKTR, CNTRL, NRXN3, SRP72, FXYD5, LRP10, C1QBP, CHCHD3, PRDX6, UBE3A, RPL22L1, GABPB1, ETF1, PCNA, PTK2B, GAPVD1, KHDRBS1, KPNA3, FAM111A, PSEN1, RFFL, PRC1, ARHGDIB, HBM, MARCHF3, RUNX1, MT-ND5, MT-CO1, SYNCRIP, MAPK14, H2AJ, PSMB2, ATM, SOX4, MKRN1, SELENOF, GYPB, SMG1, MAX, CHST2, ARID4B, ITPR1, R3HDM2, GALNT5, RAB7A, PDIA6, RHAG, MRTFA, LDLRAD4, EIF4A3, YBX3, ARPC3, TMEM86B, SEC63, PSMB4, ASCC2, CYBB, PLSCR4, TTC7A, PHACTR1, OGA, RNASEH2C, CNOT6, MAP3K5, STMN1, MYL12A, TGM2, ZRANB3, SLC1A5, FHIT, STRBP, RNPS1, PHACTR4, IFI44L, GPR146, NSD3, ARHGEF37, SEC24B, NAA15, POLR2J3, SRP19, POU2F1, HMBOX1, S100A6, PCLAF, GDPD5, LIMS1, TESK2, BRIP1, CEP57, TAF11, SMAP1, SGK3, FAM133B, HSP90B1, CMPK2, PRDM2, PLCB1, RAB10, DIAPH1, BLNK, PELI2, RWDD3, JAK1, ARL4A, TFDP1, CSDE1, ROCK1, CDV3, BTBD7, FOXO4, USP7, PYCARD, NDUFS4, SRRM1, URI1, KIF18B, GLIPR2, DHRS13, PSME1, ZFAND5, EMB, MDM4, GRB2, RPL32, ST3GAL1, DNAJB2, PCBP2, GLB1, PARK7, SLC36A1, BBX, ACADM, UBA2, NSD1, BAG1, LSM14A, LGALS3, ZNF23, CLINT1, SNRNP40, MT-ND6, BRD10, AKT3, RPS19, MT-CYB, ATP5PF, MYL4, SNX3, KLHL24, YTHDC1, TLN1, NDUFV2, ANP32E, RNASEK, MKNK2, EPOR, TRMT112, GALNT4, CD24, ZNHIT1, ARHGDIA, FAM107B, UBE2I, SNRPA, WDR81, MT-CO3, FAM13B, EEF2, TEX2, AHNAK, PPP1CA, ALYREF, KLF13, EXOC5, USP12, PSD3, USP9X, CBX5, SESN1, SNRPG, ACSL6, FGFR1OP2, AKAP12, LPIN2, CEP43, AKIRIN1, LRBA, HDAC2, ATP5IF1, GALNT10, RPL13, COPA, UQCRC1, POMP, SOX6, BAZ1A, NUCLEOLIN, TRAPPC8, SCAF11, PFDN2, TRIO, ERG, SECISBP2, PIN4, RNF144A, PHF14, MYC, RIPOR3, RPL7, CTNNA1, UBE3C, NOP53, IBA57, RORA, NDUFB7, DYRK3, MPC2, ZNF654, SETX, MME, MARCHF8, KLF3, YPEL4, AK3, TFPI, CDYL, RPS15A, ATP1B3, BCR, UIMC1, UCP2, LRRC28, KHSRP, SRSF6, NCOA2, MSL2, COX8A, POLR2B, NEDD8, NUCKS1, PCBD2, KMT2E, ATF7, HERC1, ENDOD1, NT5C3A, OSBPL8, EIF2AK4, EIF1AY, CAPZB, IRF9, CHST15, CIRSR, COX17, OSBP2, P2RY8, COPB1, MED1, CNOT10, NEDD1, SLC38A2, RPL10, CTSG, TUBA1B, DNMT1, ATP5F1B, IFT25, TAF1D, MAML2, UBXN6, ALAS2, PHF20L1, NSRP1, ATP5MK, ATP1A1, ELANE, MFSD2B, USP14, MGST3, VKORC1L1, TRMT1L, CAP1, SUPT16H, SYK, SEC62, COX7C, AFTPH, WDFY2, EIF3M, KMT2A, RREB1, ZMYM2, HK1, RBM39, USP3, GPCPD1, ANKLE1, STRAP, TYROBP, ABCC4, UBE2J1, CYFIP2, ZDHHC2, NUDCD2, HSPE1, MRPL57, DNTT, XPR1, SNRPB, UBE2O, H1-10, CMSS1, ATP6V1D, SEC61G, CMC2, RNF138, SRGAP2C, SPCS3, CFL1, PHF3, KAT6A, TRPS1, RGS10, PPP2CA, BCL2L1, KIF2A, COX4I1, RCSD1, SMAD4, CCDC167, CHD9, BRWD1, H3C4, MIER1, SAMD9, CYB5R1, COX7A2, ACKR1, ZER1, SLC40A1, PPP3CB, CCDC66, PIK3AP1, DYNC1I2, BTG2, FDFT1, ITPR2, RPL23, PGM2L1, VIM, USP25, RPL30, RANBP9, SETD5, NUTF2, CALM2, CCNDBP1, CCDC34, PHC3, CARM1, ANKFY1, ZDHHC20, GATA1, PTMA, TMBIM4, TTLL12, PKM, TIMM8B, FKBP8, WDR59, RNF13, TMEM165, ELK3, IRF2, EIF3D, INSR, ABCB10, SPIN1, BCL2, TMED10, FAM193A, UBR5, DAZAP1, HCST, RANBP2, NONO, RER1, AURKAIP1, DENND1B, ABCG2, SSU72, BUB3, DLG1, TMSB4X, RAP1B, LSM7, RPN1, DICER1, MRC2, CYBRD1, BCLAF1, PRTN3, SPART, GCNT2, CDK13, RAD23B, PRPF40A, C2CD3, RGCC, EIF3H, COX5A, LPP, S100A10, KANSL1, SWT1, PSME4, MKLN1, MINPP1, JMJD1C, PPIG, DCAF12, FANCI, EIF3F, SUMO2, PTBP1, MZB1, EXOC4, DPM2, FBXL20, C21orf58, GRK2, SF3B6, EZR, RAP1A, ATP8A1, AGTPBP1, RBM8A, ITGA4, MZT2B, PPP1R15A, LAPTM5, ATP6V1E1, JAK2, DOCK2, EIF4A2, PIK3R1, C1GALT1, MAP4K4, RPL6, HMGB1, DDX1, TMEM256, CSGALNACT1, UBE2V1, TRIM10, MYH9, FAM20B, ZFP91, ZBTB20, E2F4, ABI1, SFPQ, NT5C2, ZSWIM6, PPP6R1, ATG4A, THADA, IFI16, RPL41, VPS50, DNAJA4, PIK3R2, UHMK1, CNOT1, FRYL, GNG7, DHX15, RUBCNL, BOLA3, DIDO1, ARPP21, WDR33, DDX17, KAT6B, EEF1B2, EIF1AX, NACA, USP9Y, H2AC25, MPO, GNB1, EIF2AK2, MBP, RPS13, MPHOSPH9, FABP5, S100A11, SMDT1, ATXN2, YBX1, BNIP3L, H2AC6, HLA-B, ANAPC5, P4HA3, CCS, RAB2B, SMAD1, CIRBP, HPS4, WDR70, UPF2, PIKFYVE, DARS1, PRDX3, IQGAP2, KIAA1586, AGPAT3, CA2, ALAD, ADD3, SLIRP, IST1, MAP2K4, TMEM131, FIP1L1, CERS6, SET, RBM3, PPOX, LNX2, C9orf40, CTSL, PPP4C, UGGT1, TDG, ARGLU1, ELOVL1, CBFB, COX7A2L, SELENBP1, CCNH, TNKS, COTL1, ANKRD11, RB1, MDM2, ADIPOR1, XRCC6, ELL2, AFF1, POLK, SRSF9, CHD4, AP2S1, MT-CO2, TSPAN17, MRPL51, EEF1D, DOCK8, LRRFIP1, TBC1D1, HNRNPA1, GNAQ, CEP170, RPS5, ILKAP, SLC7A5, ATAD2, NPM1, CCT8, ATP7A, RABEP1, RAPGEF2, SMARCA5, STMP1, CUX1, RHCE, FARS2, PKP4, PCNT, SPPL3, ZNF609, RB1CC1, SHOC2, STK39, MYCBP2, RPS11, WBP2, DNAJC1, CDC42BPA, CISD2, TKT, TAGLN2, ERP29, PLCL2, SLTM, TFDP2, COMMD6, TUBB, B2M, PRDX2, LNPEP, CAPZA1, SMYD3, ENO1, SP100, S100PBP, E2F3, ARHGAP15, COXFA4, FBXO34, RIPOR2, SND1, CCP110, HSPA8, FBXO9, FNBP1, PNN, ATG9A, PPP1R12A, GBP4, CNTLN, JARID2, CENPC, ZRANB1, EIF2AK1, LDHA, SOD2, ZNF638, CDC40, RSBN1L, NGLY1, CCRL2, PSMC3, ITSN1, UBE2G1, NDUFB10, ARPP19, DACH1, ITSN2, EIF3E, MRPS21, CNNM2, SNRPD1, UQCRH, SUMO1, POLR2A, SBNO1, TCERG1, PSMD2, PSMC6, ID2, AGPAT4, CDK6, PSMG2, NME2, MSN, MICAL3, PIK3C2A, RHBDD1, MCU, AP3B1, PSMA3, TBC1D5, HEBP1, UQCRFS1, CREB1, SLC14A1, AMD1, NUMA1, H1-4, GALNT7, DHX9, GRINA, RPL31, DYNLL1, GCLM, ELF1, TOMM20, SEPTIN7, GNG5, SNRPD2, PSMA6, GYPE, VPS13B, RBM6, HIPK3, TMCO1, PLAC8, TPM4, RPL37A, XPO7, RPL13A, UBAP1, FAXDC2, OTUD5, CDH1, RNF111, ATP5PO, CFDP1, MXI1, LSS, TBC1D22B, RPL27, UBE2S, WAPL, USP4, PPP1CB, LEF1, RPIA, ASPM, LUC7L2, PDE4D, MAN2A2, FRY, PUM1, SELENOH, HLA-DMA, TUT7, INO80, SMOX, SETD2, SVIP, SEPTIN9, ZEB1, SRSF11, ATP6V0A1, MARCHF7, WWC3, U2SURP, SMARCA4, SORL1, CREG1, ITCH, ASAP1, NDUFB8, HECTD4, RPS17, USP34, EPC2, PRPF38B, TAOK3, ENY2, GDI2, NDFIP1, RERE, MTREX, HNRNPR, ZHX2, RALBP1, APLP2, CPEB4, CD58, WDR83OS, BANF1, SGMS1, SNRNP200, STK4, RNF217, ATP5MG, LGR4, RBX1, CCT2, PIK3CD, RFX7, TM9SF2, SFT2D2, RNF11, RSF1, SH3KBP1, CDC25C, PPME1, PDS5B, OPTN, NDUFA13, CMPK1, PSMA4, RPL39, LSM5, PTTG1, MAPK8, ZFP36L2, TMEM131L, MBOAT2, ELAVL1, RPS24, MAP2K3, ATAD5, ATXN10, SEC11A, UBAC2, RIOK3, MIB1, FCHO2, CTBP2, TOMM6, TBCEL, REV3L, LYZ, KEL, EDF1, KANK2, PINK1, SYNRG, TSPO2, RFX3, ZCCHC7, WNK1, RPL22, AKAP8L, MSI2, GOLGA3, HIPK1, ABCA7, ZFAND3, ARG1, RPL15, HBZ, BIRC2, NCOA4, SETD1B, RPSA, UQCRQ, PTP4A2, EEF1G, MBD5, GPATCH8, ARL15, CST3, SERPINB1, PLCG2, PTBP2, EIF2S2, FBXO30, NUFIP2, AZU1, PPP1R14B, CCT5, USP1, MPDU1, EEF1A1, CRIP1, IPO9, TUBB2A, CHST11, NAP1L1, GPBP1, RPS20, CBX3, MAFG, KIF11, USP32, ANKRD9, RPS9, TENT2, KATNBL1, SEM1, SNX29, RPLP0, ATP5MC2, UHRF2, SORBS1, FBXO11, GAPDH, BMP2K, XYLT1, EWSR1, SPAG9, CAB39, CTDSPL2, STAG2, TAX1BP1, RPS7, PDE7A, UBL5, ZMYM4, TARDBP, PPM1B, MPHOSPH8, NATD1, SSBP1, NDUFS6, EIF4EBP2, YOD1, HERC2, MTURN, ACP1, FBXL17, NDUFB11, BCL11A, OLA1, GTF2F2, SERINC1, CHPT1, JAZF1, SF3B1, GNAI2, HDAC9, MACF1, MARF1, GYPC, NDUFA1, PSME3IP1, S100A8, COMMD1, ZC3H13, TAB2, SNX9, TMSB10, IREB2, HINT1, PSIP1, SPTB, ERBIN, CENPK, AQP1, SRPK2, HNRNPM, BRCA1, GUK1, SLC66A2, KIF20B, TCP11L2, ZMYND8, FAM120A, FNDC3B, DCK, LCORL, RBMX, LRCH1, ERH, BRD7, DMXL1, CDK14, UBE2L3, ATOSB, IL40, ATP5PB, EPG5, CDC27, LTBP1, TMEM183A, SRSF3, RPS4Y1, GTSE1, AFG2A, PNISR, AUTS2, RPL34, DPP8, MAP3K20, RANBP10, DIPK2A, SLC38A1, MTDH, JPT1, GGNBP2, FOXO1, SERINC5, TTC17, TRAPPC1, ZNF407, ICE2, RIF1, AKAP13, NSA2, DUT, RCL1, RAPGEF6, MBNL1, RABGAP1L, RPS12, CHD1, PRRC2C, HMBS, ANKRD17, ZFR, DDI2, PPP1CC, KIF4A, MCPH1, PNP, NUP98, SLBP, WASHC4, GLS, FXR1, FBXL5, UBAP2, TBC1D22A, MEF2A, CSE1L, EHMT1, RTN3, CD44, CD59, N4BP2L2, RPL27A, HAGH, EIF4G2, RYBP, CHD2, ISCU, SMARCC2, ATL2, HEXIM1, RPS23, FHDC1, GLRX5, MFHAS1, CSNK1G1, ZRANB2, FECH, CCDC88A, CNPPD1, NT5M, VPS13D, OGDH, BARD1, RPL7A, PTMS, HNRNPDL, NRF1, FLCN, FAF1, AGFG1, SNRPF, CD99, LYL1, KCMF1, MAPKAPK2, SLC25A5, NFIA, RPL26, NDUFS5, EHBP1L1, MTMR3, TCP1, RACK1, ARPC5, RPL23A, ZFAND4, ARID1A, SELENOK, SLC38A5, CYCS, VPREB3, PANK3, UQCR10, UBE2N, NUDT4, IKZF1, DOCK10, TOP2A, CTSZ, PPHLN1, BRK1, DCAF11, HNRNPC, EIF5A, PRKCB, MAN1A2, MIF, ZNRF2, ACTG1, YIPF6, GAB2, H2AZ1, FNDC3A, ART4, SRPK1, TMBIM1, LMNB1, CUL4A, STRN3, RAB2A, CNBP, RPL36, KLF1, LAMTOR4, RAB6A, RPS10, HMGN3, RPS25, TRIP12, NCOA6, CWC27, APOLD1, PAX5, EP300, ZBTB7A, KAT2B, PRKACB, ANKRD12, INO80D, GABARAPL1, ETV6, DMTF1, CD55, RNF10, CELF2, MYO1D, CDKAL1, CMAS, MORF4L1, TNS1, RPLP1, DRAP1, UBE2E3, WDR7, KDM2A, PPP3CA, PTEN, RCC2, TLK1, TMEM59, OST4, UBE2E2, PSMD14, DAAM1, SLC30A1, GALNT1, KIAA0586, VRK2, KDM5B, BCAP29, PIBF1, EDEM1, CGGBP1, TPM3, FLACC1, ST6GALNAC4, MMS22L, FRMD4A, SMC1A, TRIM58, MTF2, MRPS16, PKD2, UQCRB, USP10, LARP4, GFI1B, LDHB, RNF38, TUT4, RBM26, ITFG1, HSP90AA1, RPS21, PPP2R5C, SMARCAD1, COX6A1, RAB3GAP1, COPZ1, ECPAS, AP2M1, WWOX, HNRNPH1, HELLS, TRIR, RBM38, EIF4E, POLR2J, ZNF33A, ZBTB44, SKP1, VRK1, MTPN, RPL29, TMCC1, DDX46, AQP3, USP15, ZDHHC17, HBP1, TSPAN5, RBBP7, TBL1XR1, TLN2, PAIP2, SBF2, PRKCE, UBR4, EIF1, RPS4X, PHLPP2, PARP1, CR1L, RBM17, DDX39B, CANX, ATP5ME, DYM, CDKN2D, PAPOLA, JADE1, SERBP1, EPC1, SLF2, NDUFC1, FOXJ3, MED13, TAF2, TBC1D23, PPP2R5E, ADAR, PICALM, TLE5, FAM117A, BRD3, TNPO3, CKS2, GLOD5, DENND4A, NEK7, PSMF1, CCT4, SCMH1, AZIN1, TUBG1, WDR82, BTRC, CPSF6, RNF123, SEPTIN2, HNRNPA0, SLC2A1, YME1L1, ISG15, ASXL2, PCGF5, COX5B, CXCR4, IRF8, MIS18BP1, FKBP1A, CALCOCO2, PPP4R2, CNOT6L, HNRNPAB, BCL2L11, KMT2C, LSM3, PPP3CC, DNAJC6, UBE2R2, TNRC6C, ANKRD44, H1-0, AIF1, XBP1, MLXIP, CD74, GTF3A, YWHAE, MED13L, NCEH1, FZD5, HBA1, ERGIC1, PTBP3, HNRNPF, HNRNPL, TERF2IP, MECP2, LBH, SSR1, GTF2B, EIF5B, NDUFA3, CIAO2B, COMT, SMARCA2, NAA50, ARIH1, GLG1, MLLT10, H1-3, TANK, HIRA, HERC4, MFN2, SLC25A21, OSTC, S100A4, GSK3B, TRIM59, PTPN4, CDK12, CHD6, NAP1L4, TNXB, GTF2I, BAZ2B, SRSF5, TMEM63B, RAD23A, DMTN, SIVA1, PCBP1, UTRN, RIC1, HMGN1, RAB6B, PSMD11, COA1, SAFB, PIP4K2A, SRSF1, R3HDM1, BANK1, NUP50, ABCB6, CLK3, UXT, TPR, TMOD1, PCDH9, ATG2B, AKAP7, SEC22C, HSBP1, STOM, IL1R1, OCIAD1, MACROH2A1, TRA2A, RPL18A, NDUFB4, STRADB, ATRX, CENPI, SEPTIN6, CCT6A, KDM7A, PDIA3, ATP5MC3, STK3, HBS1L, XRCC5, MOB1B, FCER1G, ARID5B, CA1, SLC22A4, EIF3L, HBQ1, SVBP, NPRL3, PRP4K, PIM1, NUF2, MAP4K5, GALNT2, USP16, NARF, CTSB, NEDD4L, MAP4, QSOX2, RPL36A, RAG1, STX7, NOP58, ELMO1, SPCS2, GOLPH3, LAMTOR1, MTIF3, VDAC1, FCHSD2, RTN4, RPL5, CLEC16A, DIAPH2, CLPTM1L, FOXK2, EIF4G3, MAN1A1, RPS6, STT3B, BAZ2A, DCP2, MAPKAP1, SMIM5, RPL37, CCAR1, ADK, HNRNPU, PAN3, PABPC1, SLC18B1, TIAL1, STAM, RPL8, ZDHHC3, UROD, FRG1, MAP3K2, PNRC2, RAB1A, DCAF6, TAB3, SPTA1, TSC22D1, RGS6, CDK19, LEPROT, ANP32A, NLK, BBOF1, YPEL3, MYB, RFC3, FAM204A, LHFPL2, PTPRC, NDUFAF3, SNRNP70, BEST3, UBXN4, FAU, CDC34, GATAD2A, WASF2, GTPBP2, NUP107, CNOT2, RAC1, MARCHF5, RPLP2, CLIC2, ATG14, POLQ, STRN, RPS6KA1, TAF15, EIF4A1, CITED2, EPB41, CDC42SE2, SH3BGRL3, THOC2, GDE1, RAP1GDS1, SMC3, MCTP2, RNF220, HLA-DRB5, PABPN1, VPS13C, USP33, GPX4, RPL9, CD164, PPP6R2, BAZ1B, CYRIB, NINJ2, NOL7, RELCH, RUNX2, BZW1, RPL19, ST7, NR2C2, H3-3A, PSMA1, DIP2B, RPS8, HUWE1, CSNK2B, PRORP, PPP1R10, SPOP, SNCA, RPS27, BSG, QTMAN, RXRA, GSPT1, ACIN1, ST3GAL2, BLVRB, YWHAB, COX6C, MT-ND3, ACTR3, BBLN, TMEM123, TMEM242, HMGN2, RPL35A, ABHD5, PRKAR2B, MBNL3, ACTR2, EIF4B, SLC25A6, GUCD1, ZNF644, ERC1, EZH1, RBPJ, KPNB1, CCND3, CLTA, NAA38, UBA52, RAD51B, HBB, PDZK1IP1, POLA1, WRN, MGAT3, CMTM7, PRELID1, FLI1, ADIPOR2, UGCG, GNAS, ANKIB1, DR1, PAG1, CAPRIN1, DHFR, STK24, SEC61B, SPECC1, SRSF2, PIGC, RAB3IL1, ATP13A3, SLC44A2, OXR1, SNX2, PPIA, HLA-DRA, KIAA0232, PIK3CA, COG5, TRIM23, SPTBN1, ATOSA, DCAF8, RANBP1, IFI27, COPE, PIAS1, ZC3H15, RPL10A, PPA2, RBM5, SH3GLB1, HNRNPH3, CTNNB1, B4GALT5, ZEB2, SMC2, UHRF1, PIP5K1B, CYBA, COP1, FOXN3, XRN2, MYH10, VPS13A, FOXO3, PRIM1, LARP4B, TRIM44, TXN, ZMYND11, CELF1, ZMIZ1, YWHAZ, LRPPRC, HIF1A, HNRNPD, PHLPP1, NBAS, FOXP1, ZNF721, ZNF148, CA3, PCNX4, SLC25A3, RALY
Column: 41591_2025_3623_MOESM3_ESM.xlsx-Supplementary_Table4-Supplementary_Table_4_Differentially_expressed_genes_cluster_by_cluster

Genes (867): RAP1B, ZFP36L2, IQGAP1, U2SURP, MYL6, TMEM131L, EIF3M, RPL36A, MEF2A, DAZAP2, NCOA3, ZBTB20, JUND, COTL1, HDAC9, RIC1, NIPBL, IKZF2, PKN2, ADAM10, FBL, IFI16, AP2S1, SNRPB, HMGN2, HLA-DRA, OSTF1, LYZ, SERBP1, HNRNPAB, WIPF1, RPL3, AKAP10, RNF130, PDE4D, PPP1CB, S100A6, TUBB4B, P2RY8, PHACTR2, APBB1IP, HCST, PLXDC2, MAN1A1, CD63, DLG1, DCK, VTI1A, PTEN, CBX5, RPL37, TCF3, GNAI2, CHD4, LUC7L3, HIPK3, PKD2, CDK6, ATP5MC2, CD74, ATP5MK, SCAF8, PPIA, PADI4, RPS13, CSTB, CAMK1D, RBM6, SKAP2, NF1, SNX2, POU2F1, RPL37A, CDK13, WASF2, RERE, MAP3K2, RPS27A, MACROH2A1, CHD9, STK10, SEPTIN7, HNRNPC, EEF1G, HNRNPDL, H1-3, UBR5, ITPR1, SCFD1, SOD2, IQGAP2, HBA2, PAIP2, CYBA, UTRN, BLVRB, HLA-DPA1, AFTPH, RPS8, YWHAQ, VCAN, TMCC1, TPT1, ZNF438, RPS15, RBM26, ELOVL5, LPGAT1, RBMX, RNASEK, AIF1, HDGF, FOXN2, KPNB1, ZDHHC17, LRBA, HIP1, KMT2E, ELK3, ANKRD10, MT-ATP8, PDE4B, HLA-DQB1, TAPT1, CD47, RBM39, PRRC2C, PAK2, ACTB, NR3C1, CRLF3, S100A11, STRBP, BRI3, MT-CO2, ARPP21, CCT2, ARIH1, WDR33, GALNT2, EIF3E, KHDRBS1, PARP8, AKAP9, TRIO, B2M, ARID5B, COX4I1, TTC39C, IMMP2L, CTSZ, HNRNPH3, LSM5, COX7A2, RNF213, MBNL1, TCF4, CKS2, ITFG1, RPL36AL, UBC, RPS4Y1, RAP1GDS1, ANP32A, PTMA, BABAM2, CORO1A, MLLT10, SYNE1, ATP8A1, MT-ND2, ACTR3, HNRNPA3, INO80, STAG1, SDCBP, COMMD10, PSAP, FCN1, RPL34, VAV3, PBX3, SNRPD2, NCOA4, MZT2B, SUPT3H, H2AZ2, NEGR1, ZEB1, RPL17, MAP4K4, VCP, ZCCHC7, FOXN3, RNGTT, NIN, MICU1, PALM2AKAP2, XPO1, RPS12, MYCBP2, APOLD1, RAG1, SERINC5, CMPK1, SMARCA2, RPS24, RPS14, LSP1, MYL12A, PTPRC, COA1, UBE3A, SRP14, HMGB2, ATF7IP, COX17, MT-ATP6, HNRNPA0, AKAP12, RPS16, RPL29, ANXA2, RPL30, ST13, LCP2, BRWD1, C1QBP, RPS20, TNFAIP8, TSPO, IFITM2, ASAP1, RPS3A, PRRC2B, LAPTM5, SOS1, ABI1, PBRM1, NSMCE2, ROCK1, ARPC2, MYL12B, BCR, RAC2, MAN1A2, HLA-DPB1, CBFB, LPP, MORF4L1, ERH, GPATCH8, EIF5A, LCP1, NUCKS1, GMFG, HNRNPR, AUTS2, GRN, SNX29, CAPZA2, EMB, SRSF1, ANKRD17, RPL22, EBF1, MEF2C, PELI2, RPS25, SPCS1, ELF1, LNPEP, CD99, TUBB, EID1, TRIR, NSA2, PIK3R1, CCND3, CDC42SE2, GALNT7, APLP2, LTF, GPX4, RAC1, KCNQ5, HLA-C, RPLP0, JCHAIN, MACF1, STK38, PIK3CD, LRPPRC, CCAR1, RPL24, UBL5, RPL26, ANO6, CSGALNACT1, HNRNPD, IRAK3, NT5C2, DYRK1A, SLC25A3, IRF8, TUBA1B, SRSF2, ZMYM2, GRK2, SFPQ, ALOX5AP, CCT8, EXOC4, CALM1, UGCG, ATP8B4, ERGIC1, EIF5B, ACTN1, FYB1, ATOSA, NASP, ABRACL, GLS, CCNI, AGTPBP1, MAZ, LGALS1, CERT1, FOS, EIF2S3, RBM3, YBX3, MYB, ARL6IP1, PNISR, STK4, HLA-E, RRM2, FTH1, DACH1, MBD5, PTBP2, RPL5, EPS15, ATG7, PHACTR1, IGLL1, GAB1, DIAPH3, PRDX1, RBM8A, AZU1, NPEPPS, RTN4, PDE7A, GABARAPL2, ATXN10, IKZF1, EIF4B, PTGES3, RPL13, RPS3, TUBA1C, ABHD17B, MT-CO3, MDM4, CDK19, PRR13, LSM7, VIM, SF1, KMT2A, PLP2, SNRPD1, UBB, HIVEP2, CHD1, RBM47, ITGA4, PHF14, ARID2, RSF1, ATP1B3, MIF, ANKRD44, HLA-DQA1, STK17B, SP100, SEC63, MYO9B, BLNK, GDI2, RPL18, ATRX, CD79A, SYNCRIP, TTC7A, DEK, H1-10, CYRIB, NDUFS5, ZNF644, TNKS, YWHAZ, YBX1, HMGN1, CMTM7, KAT6B, PHF3, RPL35, ZNF804A, HNRNPA1, MAPK14, CRIP1, TOP2A, TBL1XR1, CSDE1, VPREB3, S100A9, RPL7A, RSRC1, FCER1G, HNRNPU, GCA, HBB, MANBA, TYMP, CPSF6, BCLAF1, HMGB1, SSB, PDS5B, WAC, MARK3, JAK2, PSMA7, FOXO1, UQCRH, EIF1AX, RFX3, HDAC2, DUT, TMEM258, LYST, S100A4, RPS2, FABP5, SLC25A5, SETD2, TMEM123, RPL23, MT-ND4, TPI1, R3HDM1, FOXP1, HMGN3, HLA-DRB5, GNG5, CNOT6L, USP25, RCSD1, TPM3, ZNF292, CFL1, APPL1, MT-ND4L, HLA-B, EIF1, RACK1, TRA2B, RPL12, EWSR1, PYCARD, SOX4, VPS13C, PCBP2, SMAD2, ATXN1, RPS27L, TMPO, EIF2AK2, ADK, NOP53, RIPOR2, ARLN, RPL8, STXBP5, NDUFC2, USP32, MPO, TMEM263, PLCB1, UBR2, LRMDA, CUL3, PDIA6, SERF2, RNASEH2B, PCBP1, RPL7, SLC8A1, EVI2B, CD302, SAT1, BLOC1S1, CST3, TMSB4X, PIP4K2A, DHX15, UTY, PPP1R14B, RBM25, PAX5, TYMS, FNDC3B, RPL32, MRTFA, ANP32E, ATP5F1E, RPS7, SCMH1, MON2, RPS5, MICU2, RNF13, PRKCE, AKT3, JAK1, MTF2, FNBP1, XBP1, RPS18, CCT6A, CD9, TENT2, EDEM1, CD37, CCT5, HSPA5, DDX6, S100A8, NUCB2, AP1S2, GSK3B, BASP1, EZH2, MSI2, STMN1, RPLP1, JMJD1C, BCL11A, ARHGAP26, CAST, PAK1, PIK3CB, EIF3F, RPL4, RPL27A, PARP1, LAMTOR4, SPTBN1, CD24, GRB2, DDX46, RTN3, SON, RUNX2, PSD3, SP3, AFF3, STAG2, TPX2, TAF15, ARPC1B, OSBPL8, LYN, AP3B1, CBL, RYBP, RPL31, ST3GAL3, HNRNPH1, RPL21, VPREB1, VAMP8, PRKACB, PFN1, TM9SF2, CD44, RAB27A, PRKDC, SRSF4, CYBB, BBX, TET2, INPP4B, DOCK8, COXFA4, TUBA1A, CD79B, TLE4, BST2, N4BP2L2, LDHB, LEF1, UHRF1, MYO9A, LTB, S100A10, ATP6V0E1, LSM14A, RPL6, CSF3R, SELL, KANSL1, PHIP, MS4A6A, PDS5A, RPS26, HBA1, RANBP9, TYROBP, ITGB2, DENND1A, DNAJC8, ZRANB2, TLK1, CD52, PEBP1, CBX3, ARPC5, SLC39A11, CELF1, EIF4G3, PRTN3, LDLRAD4, NAV1, MT-ND6, ARID1B, RPL14, SEC62, NPM1, NOP10, RUBCNL, SMCHD1, RAD21, TTC3, NGLY1, TPR, ARHGAP45, PAG1, CSNK1A1, NONO, TOP2B, RPL13A, UVRAG, CHD2, UHRF2, HLA-DRB1, VDAC1, CENPF, CCSER1, FNIP1, UQCR10, TMBIM6, LST1, CD2AP, HSP90B1, EMP3, EZR, FBXL5, RPL38, TFDP2, SHOC2, PCM1, RPS4X, GABARAP, RPS6, CAB39, FTL, SET, IL17RA, SLC38A1, GAB2, RPL9, SNRPF, PIK3CA, PCNA, NCOA2, CAPG, NCOA1, FBXW7, C11orf58, AHNAK, BACH1, CD36, ADNP, LRRC28, MYLK, WDPCP, ITM2B, RAP1A, TMEM14B, NUCLEOLIN, PCMTD1, PSPC1, TNRC6B, OAZ1, TNFSF13B, GPSM3, RAB10, CAPZB, GPBP1, KDM4C, TMSB10, PSMA4, S100A12, NUP153, CAP1, SUZ12, UBE2J1, ARB2A, EEF2, MLXIP, MEGF9, MT-ND1, FHIT, ZNF638, H2AZ1, G3BP1, DENND4A, CTCF, BACH2, TBCA, TLE5, TBC1D1, TCF12, DDX17, BTF3, SUB1, ZHX2, MAML3, LITAF, MNDA, PCLAF, EEF1B2, RPL23A, AMBRA1, GSN, PAN3, ERBIN, NUSAP1, DAD1, SH3BGRL3, PRDM2, SSBP2, SOCS2, CTSD, CCDC91, HP1BP3, CEP128, RPS11, MT-CYB, RPS17, MOB1A, FAM168A, UBAC2, SNRPE, PIK3AP1, ARHGDIB, FXR1, TRIM44, GTF3A, NOP58, UQCR11, AOAH, RNASE2, SMC4, ATP6V0B, PTTG1, SPI1, RPS19, MRPL51, WASHC4, SEPTIN6, NRIP1, RPL27, MZB1, SEPTIN9, NAP1L1, SRGN, CYFIP2, AFF1, MCTP2, FRY, PTP4A2, HNRNPA2B1, MYO5A, ZMIZ1, OLA1, H1-2, DARS1, ACTG1, DIAPH1, SCAF11, ZFR, STT3B, PAPOLA, WDR70, CNBP, VMP1, RNF24, NSD1, MYO1F, MDM2, DNTT, PLEK, TXN, SLC44A1, EIF3H, ERG, NFATC3, EEF1A1, GNG7, CXCR4, HLA-A, UBE2E2, CNOT2, RSL24D1, PSMB8, ARGLU1, PLAC8, YWHAE, CTSS, ATP6V0C, MED13L, ADSS2, INTS6, H4C3, ANP32B, AAK1, ANXA1, MT-ND5, HIF1A, PARP14, SRSF3, PCDH9, MME, SH3KBP1, PTPRJ, MKI67, SAMHD1, THRAP3, GSTP1, CLTA, CAMTA1, ARPC3, RPL15, MT-CO1, TPM4, UBE2E1, MT-ND3, RB1CC1, RPLP2, COX6C, NAP1L4
Column: 41591_2025_3623_MOESM3_ESM.xlsx-Supplementary_Table4-Unnamed_9

Paper: PMC12176642 (part 1 of 10)
